Paper: PMC11055250
Gene lists read by software from the paper's tables and supplementary files (Rummagene). Names were converted to human gene symbols, whatever the organism studied; row order is not kept.

Column: 12887_2024_Article_4731.nxml-Table_1-Gene_symbol
Genes (12): PCSK9 CASP9 GLMN NAIP GSDMD SDHB IRF2 TFAP2A CARD8 TP63 NLRP6 APIP

Column: 12887_2024_4731_MOESM2_ESM.xlsx-Table_S1-Unnamed_1
Genes (227): CRTAC1 NLRP7 NLRP3 YWHAZ CDC37 BCL2 ELANE TFAP2A CHMP7 VCAM1 IL36G CLEC5A EGFR MALT1 GBP1 BIRC2 BRCC3 PCSK9 GZMB DPP9 EEF2K ADORA2A HMGB1 YWHAE AIM2 TRPM2 BHLHE40 ADORA3 NLRC4 NOS2 TRIM24 PRF1 IRF1 GJA1 PKM STING1 MEFV MDM2 CAPN1 SESN2 PGF IRGM CHMP2B NLRP9 TNF AKT1 TREM2 GSTO1 PRTN3 ADORA1 PTEN ABL1 CHMP2A BTK TLR2 NEK7 RIPK3 TNFSF13B NLRP1 ALK FOXO3 STXBP2 GSDMC GSDME CEBPB CHMP1A IL1RN CD274 BSG CASP6 PDCD6IP ORMDL3 CASP8 ERP44 PRKN UBE2D3 IL32 E2F4 VPS4B NLRP13 FGF21 VPS28 DDX3X MKI67 CHMP6 TSLP NOS1 CASP9 PYCARD METTL3 ACE2 PANX1 LYST TRIM21 SLC16A4 DUOX1 BNIP3 ATF6 EPHA2 NLRX1 DRD2 ATG3 IRAK3 NLRP6 CASP4 DPP8 GPER1 ZDHHC1 VDR TRIM31 FOXP3 SERPINB1 PYDC2 CYCS CAMP CASP3 PKN2 FNDC4 CTSG TUBB6 SQSTM1 GSK3B CHMP3 CTSV POP1 IRF3 BAK1 STAT3 TP63 IL13 CHMP4C SCAF11 UTS2 TXNIP BECN1 IKBKE DPEP1 TREM1 SDHB CDK9 APOL1 MPEG1 PECAM1 SEC22B CPTP JUN AGER ADORA2B UBR2 GSDMA ANO6 APIP MLKL IRF2 GLMN CHI3L1 MYD88 CHMP4B ATG7 STK4 SIGLEC14 HDAC6 BRD4 METTL14 NAIP UBE2D2 GBP5 TET2 BAX IL36B NFKB1 CASP5 IFIH1 STXBP3 MELK ZBP1 FADD MST1 GZMA TP53 CD14 SIRT1 LRPPRC APAF1 MRE11 RAB5A ANXA2 CXCL8 VIM HSP90AA1 HUWE1 HSP90AB1 CASP1 TLR9 IL18 ELAVL1 NR1H2 CHMP4A TFAM RIPK1 PTGS2 PARP1 CARD8 GSDMD LY96 IL1B BHLHE41 BIRC3 TLR8 NINJ1 APOE IL27 NEDD4 CGAS GSDMB IFI16 FNDC5 IL1A IL13RA2 P2RX7 NCR1 DHX9 NFE2L2 ASIC1 PRDM1 CHRFAM7A BST2

Column: 12887_2024_4731_MOESM2_ESM.xlsx-Table_S2-Table_S2_The_prognostic_capacities_of_PRGs_by_univariate_Cox_regression
Genes (224): VIM TET2 CHMP2A GLMN ACE2 IKBKE BSG IL32 BIRC3 YWHAE ASIC1 IL13RA2 PRTN3 ABL1 DDX3X NLRP6 JUN UBE2D2 NCR1 AKT1 GSDMC IL36G NOS1 P2RX7 BTK POP1 IL18 IL13 BAX TREM2 IL36B NLRP1 GZMA RIPK3 PKN2 NLRC4 MRE11 FNDC5 HSP90AB1 PRF1 CASP5 CDK9 HDAC6 BNIP3 CHMP4B ELANE TREM1 PRDM1 EPHA2 METTL14 FNDC4 IL1RN MALT1 BHLHE40 SERPINB1 TSLP HUWE1 UTS2 APIP SQSTM1 NEK7 STXBP3 SIRT1 METTL3 BCL2 CARD8 NFKB1 PYCARD PANX1 BRCC3 TFAP2A TRIM21 UBR2 PYDC2 STAT3 ORMDL3 LRPPRC STING1 CHMP1A ALK FOXO3 NR1H2 RIPK1 CASP8 ATF6 MEFV FGF21 SDHB EGFR STXBP2 GSDMB MPEG1 ADORA2B BHLHE41 ADORA1 PTEN CD14 GJA1 TFAM ERP44 ANXA2 EEF2K SEC22B ZDHHC1 NLRP13 CHMP6 DPP9 HMGB1 NLRP9 AIM2 IRGM MKI67 NINJ1 PTGS2 LY96 CTSG IL27 YWHAZ GSDMA GBP5 CPTP CRTAC1 CHMP4C DPP8 GSDMD CHMP7 PKM BST2 VPS4B E2F4 TP53 TLR2 CDC37 AGER GSDME TLR9 CAPN1 CHMP2B BIRC2 CEBPB MST1 CASP6 GSTO1 ZBP1 NFE2L2 VPS28 GSK3B BAK1 ATG7 FOXP3 GZMB DPEP1 APOL1 APOE STK4 MYD88 DRD2 MELK SLC16A4 DHX9 GBP1 CASP1 APAF1 MDM2 IL1A TLR8 TRIM31 ADORA2A IFIH1 CHI3L1 PDCD6IP TUBB6 CD274 CAMP IRF2 VDR BRD4 CASP3 CLEC5A PARP1 NOS2 IRAK3 ANO6 RAB5A IRF3 NEDD4 IFI16 HSP90AA1 SCAF11 CHRFAM7A BECN1 NAIP TP63 SESN2 TXNIP MLKL CXCL8 IRF1 FADD ADORA3 ELAVL1 CHMP4A DUOX1 VCAM1 NLRP7 ATG3 TRIM24 UBE2D3 SIGLEC14 CASP9 PECAM1 PGF GPER1 TNF IL1B CASP4 TRPM2 NLRX1 NLRP3 CYCS TNFSF13B PCSK9 LYST CHMP3
